Source: Rummagene, which extracts columns of genes from supplementary tables. Genes are given as human symbols even where the study used another organism, and not in the table's order.

Genes (10): BPHL, FUT2, GUCA1C, IDO2, IFIH1, KCNJ12, MMP10, NPSR1, OPRM1, ULBP3
Column: Data_Sheet_1.xlsx-Table_4-Unnamed_7
Caption: trios, and syndromic cranial dysinnervation (172 trios). Specific diagnoses for each disease are in **Supplementary Table 1**  Click here for additional data file

Paper: PMC8019969
